Source: Rummagene, which extracts columns of genes from supplementary tables. Genes are given as human symbols even where the study used another organism, and not in the table's order.

Genes (1836): A2ML1, A4GALT, ABCA13, ABCA5, ABCA6, ABCC6, ABCC9, ABHD12B, ABI1, ABITRAM, ACADSB, ACAN, ACAP1, ACAP3, ACBD6, ACBD7, ACKR2, ACLY, ACMSD, ACOT11, ACOX1, ACP4, ACP7, ACSL4, ACSL6, ACSM5, ACSS2, ACVR1, ADAMTS12, ADAMTS16, ADAMTS2, ADAMTS3, ADAMTSL5, ADAT3, ADD3, ADGB, ADGRB1, ADGRD2, ADH1B, ADH7, ADIG, ADRA1D, ADRA2A, ADRB2, ADSL, AEBP2, AGBL1, AGBL2, AGBL4, AGBL5, AGPAT1, AGPS, AGR3, AHCYL1, AHNAK, AHNAK2, AHSG, AIF1, AIFM3, AIM2, AK3, AK5, AK7, AKAP14, AKR1C1, AKTIP, ALDH1A2, ALDH2, ALDH9A1, ALG13, ALKAL2, ALOX5, ALX4, ALYREF, AMFR, AMIGO2, AMOT, ANGPT1, ANGPTL5, ANKEF1, ANKRD13B, ANKRD20A1, ANKRD29, ANKRD66, ANKRD7, ANO1, ANO6, ANP32A, ANTKMT, ANTXR2, ANXA1, ANXA11, ANXA13, ANXA4, AOX1, AP1AR, AP1S3, APBB2, APELA, APLF, APOH, APPL2, AQP4, ARC, AREG, ARFGEF2, ARHGAP11A, ARHGAP12, ARHGAP20, ARHGAP24, ARHGAP33, ARHGAP36, ARHGEF16, ARHGEF35, ARHGEF39, ARHGEF5, ARK2C, ARL1, ARL10, ARL14EPL, ARL8B, ARLN, ARMC10, ARMC2, ARMC3, ARMC6, ARRDC5, ARSG, ART5, ASF1B, ASGR2, ASIC2, ASIP, ATAD3A, ATAT1, ATF7IP2, ATG4D, ATL3, ATP11C, ATP12A, ATP13A5, ATP6V0A4, ATP6V1C1, ATP8B3, ATP8B4, AUNIP, AURKB, AXL, B3GALT6, B4GALT1, B4GALT2, B4GALT3, BAG6, BAIAP2L1, BANK1, BBOF1, BBOX1, BBS12, BCKDHB, BCL11A, BCL2L1, BCL7A, BCO2, BDH2, BDKRB1, BDKRB2, BDNF, BEST2, BET1, BFSP1, BHLHE41, BICC1, BIRC5, BLCAP, BMP2K, BNC2, BNIP2, BRD2, BRIP1, BRME1, BTG4, BTLA, BUB1, BUB1B, BUD13, BYSL, C10orf105, C10orf90, C11orf97, C18orf54, C19orf84, C1GALT1C1, C1QL3, C1RL, C1orf141, C1orf159, C1orf198, C1orf232, C21orf58, C2orf15, C3AR1, C4BPA, C5orf34, C5orf47, C6orf118, C7orf57, C8orf34, C8orf82, CA10, CA13, CABCOCO1, CACNA1C, CACNA2D3, CACNG4, CACNG5, CALB2, CALCOCO2, CAMK2G, CAPN14, CAPS, CAPS2, CAPSL, CARTPT, CAST, CAT, CATIP, CAV1, CAV2, CBX2, CBX4, CBX7, CBX8, CC2D2A, CCBE1, CCDC110, CCDC121, CCDC13, CCDC146, CCDC150, CCDC163, CCDC170, CCDC171, CCDC177, CCDC186, CCDC190, CCDC28B, CCDC33, CCDC40, CCDC69, CCDC74B, CCDC78, CCDC89, CCDC91, CCIN, CCL13, CCL20, CCNA2, CCNB1, CCNB2, CCNF, CCNJL, CCPG1, CCR2, CCSAP, CCT5, CD109, CD164, CD200R1, CD207, CD209, CD274, CD2AP, CD36, CD59, CD79A, CD8B, CDC20, CDC25A, CDC25C, CDC42SE2, CDC45, CDC7, CDCA3, CDCA5, CDCA7L, CDCA8, CDH11, CDH17, CDH19, CDHR4, CDK16, CDKL2, CDNF, CDS1, CDT1, CEACAM4, CENPA, CENPF, CENPH, CENPI, CENPM, CENPO, CENPV, CEP72, CEP85, CERT1, CETN2, CFAP100, CFAP107, CFAP126, CFAP141, CFAP144, CFAP161, CFAP184, CFAP206, CFAP20DC, CFAP210, CFAP221, CFAP251, CFAP263, CFAP276, CFAP300, CFAP418, CFAP43, CFAP46, CFAP47, CFAP52, CFAP53, CFAP54, CFAP57, CFAP58, CFAP61, CFAP65, CFAP69, CFAP73, CFAP74, CFAP77, CFAP90, CFAP91, CFAP92, CFAP97D2, CFAP99, CFI, CHAMP1, CHAT, CHD7, CHIC1, CHMP4C, CHRNA3, CHRNB1, CHST1, CHST6, CHST8, CHTF18, CHTOP, CHUK, CHURC1, CIBAR2, CILP, CIMAP3, CIMIP5, CIMIP6, CIP2A, CKAP2, CKAP2L, CLCA2, CLCN5, CLDN23, CLEC4D, CLEC9A, CLIC3, CLIC6, CLIP4, CLMP, CLPP, CLRN1, CLTC, CLUL1, CLVS1, CMKLR2, CMTM6, CNGA4, CNGB1, CNTF, CNTFR, CNTN5, COCH, COL14A1, COL1A1, COL1A2, COL21A1, COL22A1, COL5A1, COL6A1, COL6A2, COL6A3, COL9A1, COL9A3, COLEC12, COPS7B, COPZ2, COQ10B, COXFA4L2, CPA6, CPAP, CPEB1, CPEB3, CPED1, CPQ, CREBL2, CREBRF, CRLF1, CROT, CRPPA, CRYBG1, CSF2, CSNK1E, CSNK2B, CSRP1, CST3, CST6, CTBS, CTHRC1, CTNNA2, CTNNBIP1, CTPS1, CTSO, CTU1, CUEDC2, CXCL1, CXCL13, CXCL14, CXXC1, CYB561, CYB561A3, CYBRD1, CYLD, CYP11A1, CYP1B1, CYP2C8, CYP2U1, CYP39A1, CYP46A1, CYP4F11, CYP4F2, CYP4F3, DACH2, DACT2, DAO, DAW1, DAZAP2, DBN1, DCAF15, DCAF6, DCBLD2, DCDC2, DCHS2, DCLRE1C, DCT, DCX, DDIAS, DDIT4L, DDX39A, DDX41, DDX49, DEDD, DEPDC1B, DEPTOR, DES, DFFB, DHRS13, DIXDC1, DLEC1, DLEU7, DLGAP5, DLK1, DLK2, DLX1, DLX2, DMKN, DMTN, DNA2, DNAAF1, DNAAF11, DNAAF3, DNAAF4, DNAAF6, DNAAF8, DNAAF9, DNAH12, DNAH3, DNAH5, DNAH6, DNAH7, DNAI1, DNAI3, DNAI4, DNAI7, DNAJB4, DNAJC12, DNAJC21, DNAJC25, DNAJC9, DNAL1, DOCK5, DOCK8, DOLPP1, DPF1, DPH2, DPH7, DPYD, DPYSL4, DPYSL5, DRC1, DRC10, DRC2, DRC7, DSE, DSTN, DTHD1, DTL, DTWD2, DTX3, DUS3L, DUSP12, DUSP22, DUSP9, DVL2, DXO, DYDC2, DYNC2H1, DYNLRB2, DYNLT3, DYNLT5, E2F1, E2F2, E2F8, E4F1, EAF2, ECM2, ECT2, EDC3, EEA1, EEFSEC, EEPD1, EFCAB10, EFCAB12, EFCAB14, EFHC2, EFHD1, EFNA2, EFR3A, EGFLAM, EGR4, EHF, EHMT2, EIF4E3, ELAVL1, ELK3, ELMO2, ELOVL5, ELOVL7, EMB, EMC2, EME1, ENDOG, ENDOU, ENKUR, ENO1, ENOX2, ENPP1, ENPP3, ENTPD2, ENTR1, EPB41L1, EPHB2, EPHB3, EPHB6, EPHX2, EPO, EPOR, ERBB3, ERCC3, EREG, ERMN, ERO1B, ESF1, ESPL1, ESPN, ETFBKMT, ETFRF1, EVI5, EXD1, EXO1, EXOC6B, EXOSC10, EXOSC2, EXOSC5, EXOSC9, EXPH5, EXTL3, EZH2, F12, F13A1, F2RL2, F8, FAABTP, FAAP100, FAM110C, FAM131B, FAM151B, FAM161B, FAM177B, FAM180B, FAM20A, FAM216B, FAM217B, FAM240C, FAM81B, FAM91A1, FANCA, FANCC, FANCD2, FANCE, FANCG, FANCI, FANK1, FAP, FAR1, FARSA, FBLN5, FBN1, FBN3, FBXL13, FBXO27, FBXO32, FBXO36, FBXO42, FBXO43, FBXO46, FBXO5, FCRL5, FCRL6, FEN1, FGD4, FGF1, FGF3, FHAD1, FHDC1, FHIP2A, FICD, FIP1L1, FITM2, FLRT2, FLT3, FMO1, FMO2, FMO5, FOLR2, FOXB1, FOXD3, FOXJ1, FOXM1, FOXO6, FOXP1, FREM1, FRS3, FSCN1, FSD1, FSIP1, FSTL1, FSTL5, FXR2, FXYD6, FXYD7, FZD10, GABPA, GABRA5, GABRG1, GABRG3, GADD45G, GAL3ST1, GALC, GALNT10, GALNT15, GALNT5, GALR3, GAS2L2, GASK1B, GATA3, GATA6, GBA3, GCC2, GCLM, GCNT1, GDA, GDF3, GEM, GEMIN4, GET4, GFPT2, GFRA3, GFY, GGCX, GGTA1, GHRHR, GIMAP1, GIMAP4, GIMAP7, GIMAP8, GINS2, GIPC2, GJA1, GJB6, GLB1L, GLCCI1, GLIPR1, GLIPR1L2, GLRA2, GLT8D2, GNB1L, GNG4, GNMT, GOLGA7B, GOLM2, GPAT3, GPC2, GPC4, GPC5, GPR132, GPR135, GPR139, GPR143, GPR160, GPR176, GPR39, GPS1, GPSM1, GPSM2, GPX3, GPX8, GRAMD1C, GRAMD2B, GRB7, GREM1, GRIP2, GRM1, GSDMC, GSN, GTF3C5, GTPBP1, GTPBP6, GTSE1, GXYLT2, GYG2, GZF1, GZMA, GZMB, H1-10, H1-5, H2AC12, H2AC14, H2AC20, H2AC4, H2AX, H2BC10, H2BC9, H3C12, H3C3, H3C7, HACD3, HACD4, HASPIN, HAUS8, HBA1, HDHD5, HEBP1, HEMK2, HES4, HGF, HIBCH, HINFP, HIPK3, HIRIP3, HJURP, HMGB2, HMGB3, HMGN2, HNMT, HNRNPA0, HNRNPD, HNRNPL, HOATZ, HOXA2, HOXA4, HOXB5, HOXB6, HOXB9, HOXD3, HPD, HPS5, HRH2, HROB, HSBP1L1, HSD17B12, HSD17B6, HSPA2, HSPB8, HTATIP2, HTR2C, HTR7, HYDIN, HYKK, IDH3G, IFNE, IFT56, IFT70A, IFT70B, IFTAP, IGF2BP3, IGFBP2, IGFBP6, IGFL2, IGIP, IGLON5, IGSF9B, IL10, IL11, IL13RA1, IL15, IL18R1, IL1R1, IL24, IL2RA, IL31RA, IL5RA, IMPACT, INAVA, ING1, INMT, INPP5D, INSM1, INSM2, INTS4, IQANK1, IQGAP3, IQSEC2, IQUB, IRAG1, IRAK3, IRF4, IRX3, ISYNA1, ITGA11, ITGA6, ITIH1, ITM2B, ITPR1, ITPRID1, ITSN2, JAK2, JAM2, JAZF1, JCHAIN, JDP2, JHY, JPT1, KAT7, KAZALD1, KCNA5, KCNB1, KCNH4, KCNIP2, KCNJ13, KCNK5, KCNK6, KCNK9, KCNMA1, KCNN2, KCNS1, KCTD12, KDELR3, KDM1A, KDM2B, KDSR, KHDC4, KHSRP, KIAA0319, KIAA0513, KIAA2012, KIF11, KIF13B, KIF15, KIF16B, KIF18B, KIF20A, KIF22, KIF2C, KIF4A, KIFC1, KLHL2, KLHL25, KLK1, KLK10, KNCN, KNDC1, KNL1, KNOP1, KNTC1, KPNA2, KRT15, KRT18, KRT80, KSR2, LACC1, LACTB2, LAMA2, LAMP2, LARP7, LAYN, LCA5, LCA5L, LDHD, LEPROT, LGI1, LGR6, LHFPL1, LHX5, LIAT1, LIG1, LIG3, LILRA5, LILRB1, LILRB2, LIMCH1, LIMD1, LIMS2, LIN28B, LIX1, LKAAEAR1, LLGL2, LMBRD1, LMNB1, LMO1, LNPEP, LOC102724200, LOC102724560, LOC102725191, LOC128966744, LOX, LOXL1, LPAR3, LPCAT2, LPIN1, LRAT, LRG1, LRIG3, LRRC17, LRRC18, LRRC23, LRRC34, LRRC43, LRRC46, LRRC8C, LRRC8E, LRRC9, LRRIQ1, LRRIQ3, LRRK1, LRRN2, LTBP1, LTBP2, LUM, LY6K, LY96, LYNX1, LYPD3, LYPLAL1, LYSMD1, LYVE1, LZTFL1, MACROH2A1, MAD2L1BP, MAD2L2, MAFB, MAGED4, MAGED4B, MAK, MAN1A1, MAN2A1, MAOB, MAP1LC3C, MAP2, MAP3K19, MAP3K2, MAP3K21, MAP3K5, MAP3K8, MAP7, MARCHF9, MARCKSL1, MARCO, MAST4, MATN1, MATN2, MATN4, MAZ, MB, MBNL2, MCEMP1, MCM2, MCM3, MCM4, MCM5, MCM7, MDFI, MDFIC, MDH1B, MEDAG, MEIG1, METTL22, METTL26, MEX3A, MFAP2, MFAP3L, MFAP5, MFSD8, MICAL2, MIIP, MIMS2, MINDY1, MINDY2, MINDY4, MIPOL1, MKX, MLF1, MLLT11, MME, MMP1, MMP11, MMP13, MMP15, MMP16, MND1, MNDA, MNX1, MOB1A, MORN2, MORN5, MOSPD2, MPDZ, MPP7, MPST, MPZ, MPZL3, MRC1, MRO, MROH9, MRPS2, MS4A14, MSRB3, MT1F, MTIF2, MTM1, MTRR, MTUS1, MUSK, MXD3, MYBL2, MYBPC1, MYBPH, MYCL, MYLK3, MYO16, MZB1, N4BP2L1, NAA20, NARF, NAT1, NCAPG, NCAPH, NCAPH2, NCOA7, NDC80, NDUFA5, NEBL, NEIL3, NEK10, NEK2, NEK5, NEK7, NEK9, NELFA, NELL1, NEUROD1, NFATC2, NFE2L2, NFKBIL1, NFS1, NHLH1, NIPSNAP1, NKAIN1, NKAIN2, NKAP, NKIRAS2, NLE1, NLRP11, NLRP2, NME5, NME9, NMRK1, NOC2L, NOL9, NOS2, NOTCH2NLA, NPC2, NPHP1, NPIPA7, NPPA, NPTN, NPW, NQO1, NREP, NRM, NSD2, NT5DC1, NT5DC2, NTF3, NTRK1, NTSR1, NUBP2, NUF2, NUGGC, NUMB, NUP210, NUP62CL, NWD1, NXNL2, NXPH4, OAT, ODAD2, ODAD3, ODC1, OGDHL, OGFRL1, OIP5, OLFML2B, OLIG2, OMD, OPALIN, OPRD1, OPTC, OPTN, OR7C1, OR7D2, ORAI1, ORAI3, ORC1, ORC6, OSBPL3, OTOR, OTOS, OTUD1, OVOL3, P2RY2, P4HA2, P4HA3, PACRG, PAFAH1B3, PAICS, PAIP2B, PALLD, PALMD, PANK4, PAPPA, PAQR8, PARVA, PATZ1, PAX1, PBLD, PBXIP1, PCARE, PCBP4, PCDHGA12, PCDHGC4, PCGF5, PCMTD1, PCOLCE, PCYOX1, PDCD1LG2, PDF, PDGFRA, PDIK1L, PDK3, PDP1, PDXP, PDZK1, PEBP4, PERM1, PFAS, PGRMC2, PHACTR2, PHEX, PHF11, PHF21B, PHKA1, PHYH, PI15, PI16, PI4K2B, PIAS2, PICALM, PIERCE2, PIF1, PIGP, PIGV, PIH1D2, PIK3C2B, PIMREG, PIRT, PKIG, PKMYT1, PLA2G5, PLA2R1, PLAAT1, PLAAT4, PLAU, PLB1, PLCH1, PLCXD1, PLEKHA3, PLEKHA5, PLEKHA7, PLEKHJ1, PLIN1, PLK1, PLPPR3, PLPPR4, PLSCR4, PLTP, PLXDC2, PLXNC1, PMAIP1, PMEL, PMPCA, POC1A, PODNL1, PODXL2, POLA2, POLD1, POLH, POLQ, POLR2D, PON3, POU2AF1, POU6F2, PPIC, PPIL6, PPM1D, PPM1N, PPP1R14B, PPP1R1A, PPP1R1B, PPP1R36, PPP1R3D, PPP1R42, PPP2R1A, PPP2R3B, PPP3CA, PPP4R4, PPP5C, PPT2, PRC1, PRCC, PRDM12, PRDM6, PRG4, PRKAG2, PRKAR1A, PRKCB, PRMT1, PRNP, PROC, PROCR, PROKR2, PRR14, PRR29, PRR3, PRR36, PRRG1, PRSS16, PRSS27, PSD4, PSMC3IP, PSPC1, PTBP3, PTER, PTGER4, PTGES2, PTMS, PTOV1, PTP4A3, PTPRH, PTPRK, PTTG1, PTTG1IP, PURA, PUSL1, PWWP3B, PYGM, RAB18, RAB21, RAB22A, RAB27A, RAB30, RAB33A, RAB37, RABL6, RAC3, RACGAP1, RAD23A, RAD51, RAD54L, RALB, RANBP2, RARRES2, RBBP4, RBFA, RBKS, RBM10, RBM43, RBMX, RCN3, RCOR2, RDH12, RDH5, RDH8, RECQL4, REEP5, REEP6, RELN, RERG, RETN, RETSAT, REXO5, RFC3, RFC4, RFX8, RGL3, RGS4, RGS9, RHOBTB1, RHOQ, RIBC1, RIDA, RIN2, RLN1, RNASEH2A, RNF103, RNF122, RNF126, RNF13, RNF141, RNF149, RNF170, RNF19A, RNF217, RNF43, RNF6, RNPS1, ROPN1L, ROR2, RPAIN, RPGR, RPL22L1, RPUSD1, RPUSD4, RRAS2, RRP9, RSPH1, RSPH14, RSPH3, RSPH4A, RTKN, RTN4, RTN4RL1, RUMY1, RUNX2, S100A4, SAA1, SAC3D1, SAE1, SAMD1, SAMD15, SARAF, SARS1, SARS2, SAXO1, SBK1, SBSPON, SCARA5, SCGB1D2, SCGN, SCIN, SCN5A, SCNN1B, SCPEP1, SCRT2, SDC1, SDC2, SDC4, SDR42E2, SEC14L4, SEC14L6, SEC62, SELENOM, SELENOP, SELL, SEMA3A, SEMA4F, SEMA5B, SENP3, SEPTIN14, SERINC3, SERPINE1, SERPINF1, SERPINI1, SERTAD4, SERTM1, SETSIP, SF3A2, SFRP1, SGF29, SGMS1, SGMS2, SGO1, SGPP1, SGTA, SGTB, SH2D6, SH3BGR, SH3BGRL, SH3RF2, SHBG, SHF, SHMT2, SIAH2, SIDT1, SIRPA, SIRPB2, SIRT5, SKA1, SKA3, SLC11A2, SLC13A3, SLC14A1, SLC16A11, SLC16A4, SLC18A1, SLC18A3, SLC22A16, SLC22A4, SLC22A5, SLC22A6, SLC24A2, SLC24A4, SLC25A21, SLC25A43, SLC27A2, SLC27A6, SLC2A10, SLC2A12, SLC2A4, SLC2A9, SLC30A1, SLC30A6, SLC35A3, SLC35B1, SLC35D3, SLC35F5, SLC39A11, SLC39A12, SLC41A2, SLC44A3, SLC46A3, SLC49A4, SLC5A3, SLC66A3, SLC71A2, SLC7A10, SLC7A11, SLC7A2, SLC9A6, SLC9A7, SLC9A9, SLC9C2, SLCO3A1, SLCO4A1, SLITRK1, SLMAP, SLPI, SMARCB1, SMARCD1, SMIM10, SMIM10L2B, SMIM14, SMIM30, SMIM5, SMPDL3B, SNED1, SNPH, SNRPA, SNRPE, SNTA1, SNX22, SNX9, SORL1, SOST, SOSTDC1, SOWAHC, SOX10, SOX11, SOX4, SOX8, SP7, SPA17, SPAG1, SPAG16, SPAG17, SPAG5, SPAG6, SPAG8, SPARC, SPATA17, SPATA2, SPATA4, SPC24, SPC25, SPEF1, SPEF2, SPINDOC, SPINT1, SPMIP6, SPOCK3, SPON1, SPRYD3, SPSB2, SPSB4, SPTLC2, SPTLC3, SPTSSA, SPTSSB, SPX, SRM, SRPX2, SRRT, SRSF4, SRSF9, SSC5D, SSPN, SSRP1, SSTR4, ST3GAL1, ST6GALNAC2, STAT4, STC2, STEAP1, STEAP2, STIL, STK26, STK38L, STMN1, STOM, STOML3, STOX1, STRA6, STRN4, STX10, STX3, SULF1, SUMF1, SUV39H1, SYCP2, SYNPO2, SYNPO2L, SYPL1, SYS1, TAC4, TACC1, TACC3, TASP1, TBC1D20, TBC1D2B, TBC1D8, TBC1D8B, TBCCD1, TCERG1L, TCF24, TCF3, TCP11L2, TEDC1, TEDC2, TEKT1, TEKT4, TEP1, TERT, TESK2, TEX2, TEX26, TFAP2C, TFAP4, TFCP2L1, TFPI2, TFR2, TGFBR1, TGFBR2, TGM5, THAP3, THBS1, THOC6, THOP1, TIAM1, TICRR, TIMELESS, TIMP1, TJAP1, TK1, TK2, TLCD4, TLL1, TLL2, TLR1, TLR4, TLR5, TLR6, TMC1, TMC5, TMCC1, TMEFF1, TMEM106A, TMEM106B, TMEM108, TMEM121, TMEM123, TMEM132C, TMEM138, TMEM144, TMEM150A, TMEM150C, TMEM160, TMEM169, TMEM183A, TMEM186, TMEM198, TMEM201, TMEM229A, TMEM230, TMEM231, TMEM232, TMEM233, TMEM236, TMEM240, TMEM245, TMEM38A, TMEM39B, TMEM47, TMEM64, TMEM67, TMEM97, TMPO, TMPRSS7, TMPRSS9, TMT1A, TMX4, TNFAIP8, TNFRSF13C, TNFRSF17, TNFSF4, TNIP3, TNKS, TNMD, TNNT1, TOB1, TOE1, TOMM40, TONSL, TOP3A, TP53INP2, TPBG, TPPP3, TPRG1, TPRG1L, TRA2B, TRABD2A, TRAF4, TRAIP, TRAP1, TRARG1, TRHDE, TRIL, TRIM27, TRIM28, TRIM6, TRIM68, TRIP13, TRIR, TRMT44, TRMT9B, TRMU, TROAP, TRPA1, TRPM8, TSGA10, TSHZ3, TSNAXIP1, TSPAN1, TSPAN19, TSPAN33, TTC12, TTC23L, TTC29, TTC39B, TTC7A, TTK, TTPAL, TUBA1B, TUBAL3, TUBB, TUBG1, TVP23B, TWIST2, TWSG1, TXLNB, TYMS, TYRP1, U2AF2, UBALD1, UBE2C, UBE2I, UBE2J2, UBE2M, UBE2S, UBE2T, UBQLN4, UBXN4, UEVLD, UHMK1, ULK2, UMAD1, UMPS, UNCX, USH2A, USP16, USP25, USP3, USP53, VAMP7, VARS1, VAX2, VDR, VEGFA, VENTX, VIT, VPS37B, VPS37D, VWA3A, VWA3B, VWA5A, WDCP, WDR18, WDR38, WDR44, WDR49, WDR62, WDR74, WDR77, WDR93, WFIKKN2, WIF1, WIPI1, WNT2, WNT2B, XG, XKR7, XKR9, XPO5, XRCC2, XXYLT1, YBX1, YIPF4, YPEL1, YPEL2, YTHDF1, ZBBX, ZBTB12, ZBTB17, ZBTB38, ZBTB48, ZC2HC1C, ZC3H11D, ZCWPW2, ZDHHC19, ZFAND2B, ZMYND10, ZMYND12, ZMYND19, ZNF174, ZNF185, ZNF215, ZNF267, ZNF274, ZNF300, ZNF34, ZNF346, ZNF428, ZNF433, ZNF474, ZNF475, ZNF48, ZNF483, ZNF487, ZNF496, ZNF628, ZNF668, ZNF682, ZNF706, ZNF71, ZNF724, ZNF738, ZNF764, ZNF77, ZNF821, ZNF831, ZNF93, ZNFX1, ZWINT
Column: 12885_2024_11914_MOESM8_ESM.csv--ensembl

Genes (1836): A2ML1, A4GALT, ABCA13, ABCA5, ABCA6, ABCC6, ABCC9, ABHD12B, ABI1, ABITRAM, ACADSB, ACAN, ACAP1, ACAP3, ACBD6, ACBD7, ACKR2, ACLY, ACMSD, ACOT11, ACOX1, ACP4, ACP7, ACSL4, ACSL6, ACSM5, ACSS2, ACVR1, ADAMTS12, ADAMTS16, ADAMTS2, ADAMTS3, ADAMTSL5, ADAT3, ADD3, ADGB, ADGRB1, ADGRD2, ADH1B, ADH7, ADIG, ADRA1D, ADRA2A, ADRB2, ADSL, AEBP2, AGBL1, AGBL2, AGBL4, AGBL5, AGPAT1, AGPS, AGR3, AHCYL1, AHNAK, AHNAK2, AHSG, AIF1, AIFM3, AIM2, AK3, AK5, AK7, AKAP14, AKR1C1, AKTIP, ALDH1A2, ALDH2, ALDH9A1, ALG13, ALKAL2, ALOX5, ALX4, ALYREF, AMFR, AMIGO2, AMOT, ANGPT1, ANGPTL5, ANKEF1, ANKRD13B, ANKRD20A1, ANKRD29, ANKRD66, ANKRD7, ANO1, ANO6, ANP32A, ANTKMT, ANTXR2, ANXA1, ANXA11, ANXA13, ANXA4, AOX1, AP1AR, AP1S3, APBB2, APELA, APLF, APOH, APPL2, AQP4, ARC, AREG, ARFGEF2, ARHGAP11A, ARHGAP12, ARHGAP20, ARHGAP24, ARHGAP33, ARHGAP36, ARHGEF16, ARHGEF35, ARHGEF39, ARHGEF5, ARK2C, ARL1, ARL10, ARL14EPL, ARL8B, ARLN, ARMC10, ARMC2, ARMC3, ARMC6, ARRDC5, ARSG, ART5, ASF1B, ASGR2, ASIC2, ASIP, ATAD3A, ATAT1, ATF7IP2, ATG4D, ATL3, ATP11C, ATP12A, ATP13A5, ATP6V0A4, ATP6V1C1, ATP8B3, ATP8B4, AUNIP, AURKB, AXL, B3GALT6, B4GALT1, B4GALT2, B4GALT3, BAG6, BAIAP2L1, BANK1, BBOF1, BBOX1, BBS12, BCKDHB, BCL11A, BCL2L1, BCL7A, BCO2, BDH2, BDKRB1, BDKRB2, BDNF, BEST2, BET1, BFSP1, BHLHE41, BICC1, BIRC5, BLCAP, BMP2K, BNC2, BNIP2, BRD2, BRIP1, BRME1, BTG4, BTLA, BUB1, BUB1B, BUD13, BYSL, C10orf105, C10orf90, C11orf97, C18orf54, C19orf84, C1GALT1C1, C1QL3, C1RL, C1orf141, C1orf159, C1orf198, C1orf232, C21orf58, C2orf15, C3AR1, C4BPA, C5orf34, C5orf47, C6orf118, C7orf57, C8orf34, C8orf82, CA10, CA13, CABCOCO1, CACNA1C, CACNA2D3, CACNG4, CACNG5, CALB2, CALCOCO2, CAMK2G, CAPN14, CAPS, CAPS2, CAPSL, CARTPT, CAST, CAT, CATIP, CAV1, CAV2, CBX2, CBX4, CBX7, CBX8, CC2D2A, CCBE1, CCDC110, CCDC121, CCDC13, CCDC146, CCDC150, CCDC163, CCDC170, CCDC171, CCDC177, CCDC186, CCDC190, CCDC28B, CCDC33, CCDC40, CCDC69, CCDC74B, CCDC78, CCDC89, CCDC91, CCIN, CCL13, CCL20, CCNA2, CCNB1, CCNB2, CCNF, CCNJL, CCPG1, CCR2, CCSAP, CCT5, CD109, CD164, CD200R1, CD207, CD209, CD274, CD2AP, CD36, CD59, CD79A, CD8B, CDC20, CDC25A, CDC25C, CDC42SE2, CDC45, CDC7, CDCA3, CDCA5, CDCA7L, CDCA8, CDH11, CDH17, CDH19, CDHR4, CDK16, CDKL2, CDNF, CDS1, CDT1, CEACAM4, CENPA, CENPF, CENPH, CENPI, CENPM, CENPO, CENPV, CEP72, CEP85, CERT1, CETN2, CFAP100, CFAP107, CFAP126, CFAP141, CFAP144, CFAP161, CFAP184, CFAP206, CFAP20DC, CFAP210, CFAP221, CFAP251, CFAP263, CFAP276, CFAP300, CFAP418, CFAP43, CFAP46, CFAP47, CFAP52, CFAP53, CFAP54, CFAP57, CFAP58, CFAP61, CFAP65, CFAP69, CFAP73, CFAP74, CFAP77, CFAP90, CFAP91, CFAP92, CFAP97D2, CFAP99, CFI, CHAMP1, CHAT, CHD7, CHIC1, CHMP4C, CHRNA3, CHRNB1, CHST1, CHST6, CHST8, CHTF18, CHTOP, CHUK, CHURC1, CIBAR2, CILP, CIMAP3, CIMIP5, CIMIP6, CIP2A, CKAP2, CKAP2L, CLCA2, CLCN5, CLDN23, CLEC4D, CLEC9A, CLIC3, CLIC6, CLIP4, CLMP, CLPP, CLRN1, CLTC, CLUL1, CLVS1, CMKLR2, CMTM6, CNGA4, CNGB1, CNTF, CNTFR, CNTN5, COCH, COL14A1, COL1A1, COL1A2, COL21A1, COL22A1, COL5A1, COL6A1, COL6A2, COL6A3, COL9A1, COL9A3, COLEC12, COPS7B, COPZ2, COQ10B, COXFA4L2, CPA6, CPAP, CPEB1, CPEB3, CPED1, CPQ, CREBL2, CREBRF, CRLF1, CROT, CRPPA, CRYBG1, CSF2, CSNK1E, CSNK2B, CSRP1, CST3, CST6, CTBS, CTHRC1, CTNNA2, CTNNBIP1, CTPS1, CTSO, CTU1, CUEDC2, CXCL1, CXCL13, CXCL14, CXXC1, CYB561, CYB561A3, CYBRD1, CYLD, CYP11A1, CYP1B1, CYP2C8, CYP2U1, CYP39A1, CYP46A1, CYP4F11, CYP4F2, CYP4F3, DACH2, DACT2, DAO, DAW1, DAZAP2, DBN1, DCAF15, DCAF6, DCBLD2, DCDC2, DCHS2, DCLRE1C, DCT, DCX, DDIAS, DDIT4L, DDX39A, DDX41, DDX49, DEDD, DEPDC1B, DEPTOR, DES, DFFB, DHRS13, DIXDC1, DLEC1, DLEU7, DLGAP5, DLK1, DLK2, DLX1, DLX2, DMKN, DMTN, DNA2, DNAAF1, DNAAF11, DNAAF3, DNAAF4, DNAAF6, DNAAF8, DNAAF9, DNAH12, DNAH3, DNAH5, DNAH6, DNAH7, DNAI1, DNAI3, DNAI4, DNAI7, DNAJB4, DNAJC12, DNAJC21, DNAJC25, DNAJC9, DNAL1, DOCK5, DOCK8, DOLPP1, DPF1, DPH2, DPH7, DPYD, DPYSL4, DPYSL5, DRC1, DRC10, DRC2, DRC7, DSE, DSTN, DTHD1, DTL, DTWD2, DTX3, DUS3L, DUSP12, DUSP22, DUSP9, DVL2, DXO, DYDC2, DYNC2H1, DYNLRB2, DYNLT3, DYNLT5, E2F1, E2F2, E2F8, E4F1, EAF2, ECM2, ECT2, EDC3, EEA1, EEFSEC, EEPD1, EFCAB10, EFCAB12, EFCAB14, EFHC2, EFHD1, EFNA2, EFR3A, EGFLAM, EGR4, EHF, EHMT2, EIF4E3, ELAVL1, ELK3, ELMO2, ELOVL5, ELOVL7, EMB, EMC2, EME1, ENDOG, ENDOU, ENKUR, ENO1, ENOX2, ENPP1, ENPP3, ENTPD2, ENTR1, EPB41L1, EPHB2, EPHB3, EPHB6, EPHX2, EPO, EPOR, ERBB3, ERCC3, EREG, ERMN, ERO1B, ESF1, ESPL1, ESPN, ETFBKMT, ETFRF1, EVI5, EXD1, EXO1, EXOC6B, EXOSC10, EXOSC2, EXOSC5, EXOSC9, EXPH5, EXTL3, EZH2, F12, F13A1, F2RL2, F8, FAABTP, FAAP100, FAM110C, FAM131B, FAM151B, FAM161B, FAM177B, FAM180B, FAM20A, FAM216B, FAM217B, FAM240C, FAM81B, FAM91A1, FANCA, FANCC, FANCD2, FANCE, FANCG, FANCI, FANK1, FAP, FAR1, FARSA, FBLN5, FBN1, FBN3, FBXL13, FBXO27, FBXO32, FBXO36, FBXO42, FBXO43, FBXO46, FBXO5, FCRL5, FCRL6, FEN1, FGD4, FGF1, FGF3, FHAD1, FHDC1, FHIP2A, FICD, FIP1L1, FITM2, FLRT2, FLT3, FMO1, FMO2, FMO5, FOLR2, FOXB1, FOXD3, FOXJ1, FOXM1, FOXO6, FOXP1, FREM1, FRS3, FSCN1, FSD1, FSIP1, FSTL1, FSTL5, FXR2, FXYD6, FXYD7, FZD10, GABPA, GABRA5, GABRG1, GABRG3, GADD45G, GAL3ST1, GALC, GALNT10, GALNT15, GALNT5, GALR3, GAS2L2, GASK1B, GATA3, GATA6, GBA3, GCC2, GCLM, GCNT1, GDA, GDF3, GEM, GEMIN4, GET4, GFPT2, GFRA3, GFY, GGCX, GGTA1, GHRHR, GIMAP1, GIMAP4, GIMAP7, GIMAP8, GINS2, GIPC2, GJA1, GJB6, GLB1L, GLCCI1, GLIPR1, GLIPR1L2, GLRA2, GLT8D2, GNB1L, GNG4, GNMT, GOLGA7B, GOLM2, GPAT3, GPC2, GPC4, GPC5, GPR132, GPR135, GPR139, GPR143, GPR160, GPR176, GPR39, GPS1, GPSM1, GPSM2, GPX3, GPX8, GRAMD1C, GRAMD2B, GRB7, GREM1, GRIP2, GRM1, GSDMC, GSN, GTF3C5, GTPBP1, GTPBP6, GTSE1, GXYLT2, GYG2, GZF1, GZMA, GZMB, H1-10, H1-5, H2AC12, H2AC14, H2AC20, H2AC4, H2AX, H2BC10, H2BC9, H3C12, H3C3, H3C7, HACD3, HACD4, HASPIN, HAUS8, HBA1, HDHD5, HEBP1, HEMK2, HES4, HGF, HIBCH, HINFP, HIPK3, HIRIP3, HJURP, HMGB2, HMGB3, HMGN2, HNMT, HNRNPA0, HNRNPD, HNRNPL, HOATZ, HOXA2, HOXA4, HOXB5, HOXB6, HOXB9, HOXD3, HPD, HPS5, HRH2, HROB, HSBP1L1, HSD17B12, HSD17B6, HSPA2, HSPB8, HTATIP2, HTR2C, HTR7, HYDIN, HYKK, IDH3G, IFNE, IFT56, IFT70A, IFT70B, IFTAP, IGF2BP3, IGFBP2, IGFBP6, IGFL2, IGIP, IGLON5, IGSF9B, IL10, IL11, IL13RA1, IL15, IL18R1, IL1R1, IL24, IL2RA, IL31RA, IL5RA, IMPACT, INAVA, ING1, INMT, INPP5D, INSM1, INSM2, INTS4, IQANK1, IQGAP3, IQSEC2, IQUB, IRAG1, IRAK3, IRF4, IRX3, ISYNA1, ITGA11, ITGA6, ITIH1, ITM2B, ITPR1, ITPRID1, ITSN2, JAK2, JAM2, JAZF1, JCHAIN, JDP2, JHY, JPT1, KAT7, KAZALD1, KCNA5, KCNB1, KCNH4, KCNIP2, KCNJ13, KCNK5, KCNK6, KCNK9, KCNMA1, KCNN2, KCNS1, KCTD12, KDELR3, KDM1A, KDM2B, KDSR, KHDC4, KHSRP, KIAA0319, KIAA0513, KIAA2012, KIF11, KIF13B, KIF15, KIF16B, KIF18B, KIF20A, KIF22, KIF2C, KIF4A, KIFC1, KLHL2, KLHL25, KLK1, KLK10, KNCN, KNDC1, KNL1, KNOP1, KNTC1, KPNA2, KRT15, KRT18, KRT80, KSR2, LACC1, LACTB2, LAMA2, LAMP2, LARP7, LAYN, LCA5, LCA5L, LDHD, LEPROT, LGI1, LGR6, LHFPL1, LHX5, LIAT1, LIG1, LIG3, LILRA5, LILRB1, LILRB2, LIMCH1, LIMD1, LIMS2, LIN28B, LIX1, LKAAEAR1, LLGL2, LMBRD1, LMNB1, LMO1, LNPEP, LOC102723407, LOC102724200, LOC102724560, LOC102725191, LOX, LOXL1, LPAR3, LPCAT2, LPIN1, LRAT, LRG1, LRIG3, LRRC17, LRRC18, LRRC23, LRRC34, LRRC43, LRRC46, LRRC8C, LRRC8E, LRRC9, LRRIQ1, LRRIQ3, LRRK1, LRRN2, LTBP1, LTBP2, LUM, LY6K, LY96, LYNX1, LYPD3, LYPLAL1, LYSMD1, LYVE1, LZTFL1, MACROH2A1, MAD2L1BP, MAD2L2, MAFB, MAGED4, MAGED4B, MAK, MAN1A1, MAN2A1, MAOB, MAP1LC3C, MAP2, MAP3K19, MAP3K2, MAP3K21, MAP3K5, MAP3K8, MAP7, MARCHF9, MARCKSL1, MARCO, MAST4, MATN1, MATN2, MATN4, MAZ, MB, MBNL2, MCEMP1, MCM2, MCM3, MCM4, MCM5, MCM7, MDFI, MDFIC, MDH1B, MEDAG, MEIG1, METTL22, METTL26, MEX3A, MFAP2, MFAP3L, MFAP5, MFSD8, MICAL2, MIIP, MIMS2, MINDY1, MINDY2, MINDY4, MIPOL1, MKX, MLF1, MLLT11, MME, MMP1, MMP11, MMP13, MMP15, MMP16, MND1, MNDA, MNX1, MOB1A, MORN2, MORN5, MOSPD2, MPDZ, MPP7, MPST, MPZ, MPZL3, MRC1, MRO, MROH9, MRPS2, MS4A14, MSRB3, MT1F, MTIF2, MTM1, MTRR, MTUS1, MUSK, MXD3, MYBL2, MYBPC1, MYBPH, MYCL, MYLK3, MYO16, MZB1, N4BP2L1, NAA20, NARF, NAT1, NBL1, NCAPG, NCAPH, NCAPH2, NCOA7, NDC80, NDUFA5, NEBL, NEIL3, NEK10, NEK2, NEK5, NEK7, NEK9, NELFA, NELL1, NEUROD1, NFATC2, NFE2L2, NFKBIL1, NFS1, NHLH1, NIPSNAP1, NKAIN1, NKAIN2, NKAP, NKIRAS2, NLE1, NLRP11, NLRP2, NME5, NME9, NMRK1, NOC2L, NOL9, NOS2, NOTCH2NLA, NPC2, NPHP1, NPIPA7, NPPA, NPTN, NPW, NQO1, NREP, NRM, NSD2, NT5DC1, NT5DC2, NTF3, NTRK1, NTSR1, NUBP2, NUF2, NUGGC, NUMB, NUP210, NUP62CL, NWD1, NXNL2, NXPH4, OAT, ODAD2, ODAD3, ODC1, OGDHL, OGFRL1, OIP5, OLFML2B, OLIG2, OMD, OPALIN, OPRD1, OPTC, OPTN, OR7C1, OR7D2, ORAI1, ORAI3, ORC1, ORC6, OSBPL3, OTOR, OTOS, OTUD1, OVOL3, P2RY2, P4HA2, P4HA3, PACRG, PAFAH1B3, PAICS, PAIP2B, PALLD, PALMD, PANK4, PAPPA, PAQR8, PARVA, PATZ1, PAX1, PBLD, PBXIP1, PCARE, PCBP4, PCDHGA12, PCDHGC4, PCGF5, PCMTD1, PCOLCE, PCYOX1, PDCD1LG2, PDF, PDGFRA, PDIK1L, PDK3, PDP1, PDXP, PDZK1, PEBP4, PERM1, PFAS, PGRMC2, PHACTR2, PHEX, PHF11, PHF21B, PHKA1, PHYH, PI15, PI16, PI4K2B, PIAS2, PICALM, PIERCE2, PIF1, PIGP, PIGV, PIH1D2, PIK3C2B, PIMREG, PIRT, PKIG, PKMYT1, PLA2G5, PLA2R1, PLAAT1, PLAAT4, PLAU, PLB1, PLCH1, PLCXD1, PLEKHA3, PLEKHA5, PLEKHA7, PLEKHJ1, PLIN1, PLK1, PLPPR3, PLPPR4, PLSCR4, PLTP, PLXDC2, PLXNC1, PMAIP1, PMEL, PMPCA, POC1A, PODNL1, PODXL2, POLA2, POLD1, POLH, POLQ, POLR2D, PON3, POU2AF1, POU6F2, PPIC, PPIL6, PPM1D, PPM1N, PPP1R14B, PPP1R1A, PPP1R1B, PPP1R36, PPP1R3D, PPP1R42, PPP2R1A, PPP2R3B, PPP3CA, PPP4R4, PPP5C, PPT2, PRC1, PRCC, PRDM12, PRDM6, PRG4, PRKAG2, PRKAR1A, PRKCB, PRMT1, PRNP, PROC, PROCR, PROKR2, PRR14, PRR29, PRR3, PRR36, PRRG1, PRSS16, PRSS27, PSD4, PSMC3IP, PSPC1, PTBP3, PTER, PTGER4, PTGES2, PTMS, PTOV1, PTP4A3, PTPRH, PTPRK, PTTG1, PTTG1IP, PURA, PUSL1, PWWP3B, PYGM, RAB18, RAB21, RAB22A, RAB27A, RAB30, RAB33A, RAB37, RABL6, RAC3, RACGAP1, RAD23A, RAD51, RAD54L, RALB, RANBP2, RARRES2, RBBP4, RBFA, RBKS, RBM10, RBM43, RBMX, RCN3, RCOR2, RDH12, RDH5, RDH8, RECQL4, REEP5, REEP6, RELN, RERG, RETN, RETSAT, REXO5, RFC3, RFC4, RFX8, RGL3, RGS4, RGS9, RHOBTB1, RHOQ, RIBC1, RIDA, RIN2, RLN1, RNASEH2A, RNF103, RNF122, RNF126, RNF13, RNF141, RNF149, RNF170, RNF19A, RNF217, RNF43, RNF6, RNPS1, ROPN1L, ROR2, RPAIN, RPGR, RPL22L1, RPUSD1, RPUSD4, RRAS2, RRP9, RSPH1, RSPH14, RSPH3, RSPH4A, RTKN, RTN4, RTN4RL1, RUMY1, RUNX2, S100A4, SAA1, SAC3D1, SAE1, SAMD1, SAMD15, SARAF, SARS1, SARS2, SAXO1, SBK1, SBSPON, SCARA5, SCGB1D2, SCGN, SCIN, SCN5A, SCNN1B, SCPEP1, SCRT2, SDC1, SDC2, SDC4, SDR42E2, SEC14L4, SEC14L6, SEC62, SELENOM, SELENOP, SELL, SEMA3A, SEMA4F, SEMA5B, SENP3, SEPTIN14, SERINC3, SERPINE1, SERPINF1, SERPINI1, SERTAD4, SERTM1, SETSIP, SF3A2, SFRP1, SGF29, SGMS1, SGMS2, SGO1, SGPP1, SGTA, SGTB, SH2D6, SH3BGR, SH3BGRL, SH3RF2, SHBG, SHF, SHMT2, SIAH2, SIDT1, SIRPA, SIRPB2, SIRT5, SKA1, SKA3, SLC11A2, SLC13A3, SLC14A1, SLC16A11, SLC16A4, SLC18A1, SLC18A3, SLC22A16, SLC22A4, SLC22A5, SLC22A6, SLC24A2, SLC24A4, SLC25A21, SLC25A43, SLC27A2, SLC27A6, SLC2A10, SLC2A12, SLC2A4, SLC2A9, SLC30A1, SLC30A6, SLC35A3, SLC35B1, SLC35D3, SLC35F5, SLC39A11, SLC39A12, SLC41A2, SLC44A3, SLC46A3, SLC49A4, SLC5A3, SLC66A3, SLC71A2, SLC7A10, SLC7A11, SLC7A2, SLC9A6, SLC9A7, SLC9A9, SLC9C2, SLCO3A1, SLCO4A1, SLITRK1, SLMAP, SLPI, SMARCB1, SMARCD1, SMIM10, SMIM10L2B, SMIM14, SMIM30, SMIM5, SMPDL3B, SNED1, SNPH, SNRPA, SNRPE, SNTA1, SNX22, SNX9, SORL1, SOST, SOSTDC1, SOWAHC, SOX10, SOX11, SOX4, SOX8, SP7, SPA17, SPAG1, SPAG16, SPAG17, SPAG5, SPAG6, SPAG8, SPARC, SPATA17, SPATA2, SPATA4, SPC24, SPC25, SPEF1, SPEF2, SPINDOC, SPINT1, SPMIP6, SPOCK3, SPON1, SPRYD3, SPSB2, SPSB4, SPTLC2, SPTLC3, SPTSSA, SPTSSB, SPX, SRM, SRPX2, SRRT, SRSF4, SRSF9, SSC5D, SSPN, SSRP1, SSTR4, ST3GAL1, ST6GALNAC2, STAT4, STC2, STEAP1, STEAP2, STIL, STK26, STK38L, STMN1, STOM, STOML3, STOX1, STRA6, STRN4, STX10, STX3, SULF1, SUMF1, SUV39H1, SYCP2, SYNPO2, SYNPO2L, SYPL1, SYS1, TAC4, TACC1, TACC3, TASP1, TBC1D20, TBC1D2B, TBC1D8, TBC1D8B, TBCCD1, TCERG1L, TCF24, TCF3, TCP11L2, TEDC1, TEDC2, TEKT1, TEKT4, TEP1, TERT, TESK2, TEX2, TEX26, TFAP2C, TFAP4, TFCP2L1, TFPI2, TFR2, TGFBR1, TGFBR2, TGM5, THAP3, THBS1, THOC6, THOP1, TIAM1, TICRR, TIMELESS, TIMP1, TJAP1, TK1, TK2, TLCD4, TLL1, TLL2, TLR1, TLR4, TLR5, TLR6, TMC1, TMC5, TMCC1, TMEFF1, TMEM106A, TMEM106B, TMEM108, TMEM121, TMEM123, TMEM132C, TMEM138, TMEM144, TMEM150A, TMEM150C, TMEM160, TMEM169, TMEM183A, TMEM186, TMEM198, TMEM201, TMEM229A, TMEM230, TMEM231, TMEM232, TMEM233, TMEM236, TMEM240, TMEM245, TMEM38A, TMEM39B, TMEM47, TMEM64, TMEM67, TMEM97, TMPO, TMPRSS7, TMPRSS9, TMT1A, TMX4, TNFAIP8, TNFRSF13C, TNFRSF17, TNFSF4, TNIP3, TNKS, TNMD, TNNT1, TOB1, TOE1, TOMM40, TONSL, TOP3A, TP53INP2, TPBG, TPPP3, TPRG1, TPRG1L, TRA2B, TRABD2A, TRAF4, TRAIP, TRAP1, TRARG1, TRHDE, TRIL, TRIM27, TRIM28, TRIM6, TRIM68, TRIP13, TRIR, TRMT44, TRMT9B, TRMU, TROAP, TRPA1, TRPM8, TSGA10, TSHZ3, TSNAXIP1, TSPAN1, TSPAN19, TSPAN33, TTC12, TTC23L, TTC29, TTC39B, TTC7A, TTK, TTPAL, TUBA1B, TUBAL3, TUBB, TUBG1, TVP23B, TWIST2, TWSG1, TXLNB, TYMS, TYRP1, U2AF2, UBALD1, UBE2C, UBE2I, UBE2J2, UBE2M, UBE2S, UBE2T, UBQLN4, UBXN4, UEVLD, UHMK1, ULK2, UMAD1, UMPS, UNCX, USH2A, USP16, USP25, USP3, USP53, VAMP7, VARS1, VAX2, VDR, VEGFA, VENTX, VIT, VPS37B, VPS37D, VWA3A, VWA3B, VWA5A, WDCP, WDR18, WDR38, WDR44, WDR49, WDR62, WDR74, WDR77, WDR93, WFIKKN2, WIF1, WIPI1, WNT2, WNT2B, XG, XKR7, XKR9, XPO5, XRCC2, XXYLT1, YBX1, YIPF4, YPEL1, YPEL2, YTHDF1, ZBBX, ZBTB12, ZBTB17, ZBTB38, ZBTB48, ZC2HC1C, ZC3H11D, ZCWPW2, ZDHHC19, ZFAND2B, ZMYND10, ZMYND12, ZMYND19, ZNF174, ZNF185, ZNF215, ZNF267, ZNF274, ZNF300, ZNF34, ZNF346, ZNF428, ZNF433, ZNF474, ZNF48, ZNF483, ZNF487, ZNF496, ZNF628, ZNF668, ZNF682, ZNF706, ZNF71, ZNF724, ZNF738, ZNF764, ZNF77, ZNF821, ZNF831, ZNF93, ZNFX1, ZWINT
Column: 12885_2024_11914_MOESM8_ESM.csv--gene_symbol

Paper: PMC10863147 (part 1 of 2)
